Paper: PMC11153516
Source: Rummagene, which extracts columns of genes from supplementary tables. Genes are given as human symbols even where the study used another organism, and not in the table's order.

Column: 41598_2024_Article_63462.nxml-Table_2-Up-regulated
Genes (16): KLK4, INHBA, CXCL9, MMP7, UBD, CCRL2, CCL8, SLC7A11, IDO1, MMP1, CXCL10, MSANTD3, RGS1, MMP3, LYZ, G0S2

Column: 41598_2024_Article_63462.nxml-Table_2-Unnamed_3
Genes (16): LRRC25, FABP7, ADH1A, PIP, GPR82, KRTAP4-6, SCGB1D2, SUOX, OTULINL, HLA-DQA1, LGMN, GIMAP1, ABHD11, DCD, MPEG1, CDSN

Column: 41598_2024_Article_63462.nxml-Table_5-Genes
Genes (14): RPL13, TNF, VEGFA, SOCS3, CXCL10, JUN, CXCL8, FCGR3A, TNFAIP3, LRRK2, IL1B, CCR7, CXCL9, IDO1

Column: 41598_2024_Article_63462.nxml-Table_6-Hub_genes
Genes (5): CXCL9, TNF, JUN, SOCS3, TNFAIP3
